Paper: PMC4444046
Source: Rummagene, which extracts columns of genes from supplementary tables. Genes are given as human symbols even where the study used another organism, and not in the table's order.

Column: NIHMS644198-supplement-3.xlsx-1-Unnamed_2
Genes (288): CD200, EXOC3, PEX1, ITGA4, DUOX1, COL1A1, ZHX2, CLASP1, ANKRD44, FOXP1, ARHGAP21, CELSR2, AHCTF1, KIF2A, SCAMP5, AKT1, DYNC2H1, PDS5B, PPARGC1B, ARHGAP4, ATM, RABGAP1, SEC23B, POLG, MTG2, NFATC3, C3, SMAD2, ASNS, FZD3, G3BP1, GCA, PAF1, CEP97, TRAK1, POLE, FNBP1, CCNE1, BCL9, ADNP, MTM1, ALCAM, CADM1, LNPEP, HLA-A, ATG14, MTOR, AGBL2, MAP4K3, CBLL1, SMC5, ACBD3, IL12RB2, PLXNB1, MAST2, AUH, FAM124A, TAP2, EPB41L1, SPRY4, PYGB, ARHGEF9, DAGLB, SMG1, PRPH2, DOT1L, F8, CAB39L, FURIN, DLC1, BCAM, E2F3, AASDH, MYH9, COG1, HLA-F, KNTC1, TRO, ACTR1A, SMARCA4, FHIP1B, BRAF, COG5, DHX37, EBF1, C5, AREG, AMPH, CEP19, KDM6A, TFEB, FPGT, HPS1, FOXA1, AQR, POLRMT, SELP, ANKRD6, DDX56, CENPE, RBBP6, DICER1, CTCF, CCM2, LY96, AKAP8L, ARHGEF11, CTR9, ABTB1, GORAB, ADAMTS2, KIF1C, EPS15L1, CDH1, ARAP1, DNAJC2, AFF1, CHD6, GAS6, NEIL1, GALNS, COX10, CHID1, CAPN3, CARNS1, MAU2, APC, NLRC4, LRP6, HK3, IL17RA, FNTA, HGF, PER1, IGF2R, WHRN, FBXO38, DENND11, EXOC2, DAGLA, AKAP3, DNMT3A, SLC4A4, CNTROB, EGFR, NAV2, MKS1, CD86, LPP, ANGPT1, CBFB, MMP9, DDX18, BOC, GOLGB1, SPTBN2, BBS9, FIZ1, TTC28, ITSN2, B2M, CPT2, E2F7, PHF8, ZNF202, MYD88, RAD51B, ITPR3, LIF, IL12RB1, NUP205, JAG1, HELZ, ARL1, RFLNA, PTCH1, GLI1, ENGASE, GBE1, SF3B1, PLEKHM2, ARFGEF1, NFIX, NEO1, BCLAF1, HECTD3, GPSM2, NCAPD3, G2E3, SEC23A, BANK1, DMXL2, PLXNB2, KAT6A, ADAM10, MVP, NUP107, LRRK1, SUCLG1, CD1D, MSMO1, CCDC112, ATXN7L1, TLR7, BCAS3, CDKN2A, TFIP11, CD226, ARHGAP17, NRP1, ETF1, ODF2L, PAX8, CREBBP, RALGAPA2, SPINT1, PDS5A, ABCA1, RUSC2, IRF2, PLEKHA1, ASXL1, ATG2A, MAP1A, PDGFC, ITGAX, PKD1, ALG10B, BMAL2, CFB, LRRC41, ARNT, CUX1, NRP2, FBLN2, DCBLD2, COMMD3, GUCY1B1, CAND2, TFE3, IDH1, AMIGO1, METTL13, CCPG1, CD93, DGCR8, PSD3, PATJ, PPFIA1, STIM1, WASHC5, ARID1A, AGTPBP1, ADAMTS13, MMAA, KREMEN1, IFT88, EMILIN1, SHCBP1, ELF3, ECI1, CACHD1, COPA, POLB, ITGA1, CALCRL, KDM3A, EMSY, CEP250, NCAPD2, EME1, ANO8, HERC3, DTX4, LAMB2, C1R, ACHE, SKIC2, DGKD, MARF1, CEBPA, LAMC1, KIAA1549, MCL1, KEAP1, COL5A1, ANKRD17, GPS2

Column: NIHMS644198-supplement-3.xlsx-1-Unnamed_3
Genes (293): SRPRA, NOS3, TLR8, NPM1, FBXW7, KCNH2, NIPBL, ITPR1, ASXL1, TFEC, SEC24C, CNOT12, IL17RC, ST14, SEMA4B, CLOCK, IRF2BP2, TRPM2, NOTCH3, SCYL1, ARID1B, LCP1, SP3, TRAPPC8, MERTK, F12, F8, COG7, WDR1, PEX6, RALGAPB, HPGDS, GSPT2, SYNJ1, PIK3C3, CDON, ZNF473, ZNF521, EGFR, SPOP, STAG1, COX15, NUMA1, PARP4, SMG8, TESK1, GGCT, SLC2A3, STIM2, APC, GOLGA4, CDH1, DHX9, COQ9, SPA17, NFE2L2, MLLT10, CENPF, CRCP, NECTIN2, MTMR12, COLQ, PKD2, TRAK2, PIPOX, SMC2, AASS, RTN1, LMAN1, KMT2A, SKIC3, PDGFRA, E2F8, SPINT1, AMIGO3, MYL9, CD1D, IDH2, BAP1, U2AF1, SMO, MBTPS2, MIA3, SIM2, PALS1, LAMA5, STAB1, HERC4, GPHN, RAI1, LILRB1, NUP160, RABL2B, SEMA4D, SPTBN2, DNMBP, FOXP4, KRIT1, IGF2R, ARID1A, ZNF862, ZNF711, ZNF335, LAMC1, CFP, PHAF1, STK36, RB1, KIF24, KDM6A, ZMYM4, PDS5B, TTF1, DNTTIP1, GLB1, ITGAE, CD200R1, TPR, PAF1, DHX29, FBLN2, TAPBP, TROAP, KIF4A, PGD, CTNND1, GOLGB1, TCF7L2, ZNF177, DYNC2LI1, SMYD3, TNS3, ZWILCH, TFB1M, HPS4, STON2, LARP1B, CLIP2, KLF7, TXNDC11, EIF2AK1, MAP4K3, CHD8, USP6, STAT4, RABGAP1L, ZHX3, NCAPG2, GART, NID2, MCL1, HLA-B, FGFR3, WASHC4, RAD21, ZNF200, RSBN1, SLC9A7, NCOR1, ZBTB38, SETBP1, UNC5B, NLRP1, EP300, POLG2, SMARCB1, MRTFA, ERCC4, GIPC3, RPGR, USP9X, PLIN3, SEC24A, TLR4, RBM15, ARHGEF12, ECI2, NKAP, SNX2, C1S, PIWIL4, ERBB2, ROM1, DLL1, NPC1, GBP1, AXL, ZMIZ1, PLXNA1, PIK3R5, SELPLG, ASXL2, FGD1, ZP3, RUNX1, FNBP4, CHD1, DYSF, USP28, G3BP2, KAT6B, SIK2, WDR6, TTC8, TRIOBP, DCLRE1C, NYNRIN, NSDHL, SMAD4, PLEKHA2, TTC28, ITGA2, BRAF, EMILIN2, FLT3, TMEM67, ZNF337, DROSHA, SLC39A1, AXIN2, PYGL, ZNF614, ITPR2, MBD5, ELAC2, DPYD, PATJ, CD6, POLB, NTN1, TUFT1, SLC4A7, DGKH, PYGO2, MYO9B, P4HTM, LRP5, EPB41L3, USP33, MMUT, SUCLG2, RAD51C, EXOC4, COL5A2, NID1, PTPN21, LETM1, NUP93, ELF4, COASY, LYZ, SERGEF, PACS1, RAB3GAP1, ATG2B, NUP133, NOTCH1, UBE3C, ZUP1, CARF, COG2, RIC1, PLXND1, PER2, CLASP2, MEST, LIFR, C5AR1, TLN1, HSPA14, PHKA2, PTPRF, ANGPT2, TPP2, ARFGEF2, UNC13B, TEX9, LRP4, CFB, SMC6, COPB2, MCF2L, TRIP12, IL12RB2, RICTOR, WDR27, MX1, SHPRH, SLC2A14, MAP1B, FCSK, WDR7, THBS2

Column: NIHMS644198-supplement-3.xlsx-1-Unnamed_4
Genes (74): OSBPL5, SERINC1, SMYD3, AFDN, RBM10, PLXNB2, ZNF862, SLC9A8, RTF1, SMC4, SLC2A3, BRAF, NOD2, ARID1A, PPFIA1, KMT2C, WDR7, TBL1XR1, ITPR3, AMOTL1, EXOC5, USP10, STAG2, COG3, MRTFB, PISD, CFH, LRP6, NOTCH3, BAP1, CLIP2, RIC8B, PABPC1, HLA-A, LAMA5, BRIP1, HACE1, TASP1, HERC6, PIK3R4, SEC24D, WHR1, PACS1, ZNF513, SMG7, SEMA4A, SLX4, RAD21, LILRB2, ARID2, PTMA, PHGDH, TRIO, NOP14, SHF, C2, ERBB2, ZXDA, NID2, KLF5, SIRAL1, PROS1, TGFBI, ITGB7, FBXW7, ASXL2, MYO5B, NCAPH2, TEK, KRAS, ST14, TNKS2, CTCF, KAT6A

Column: NIHMS644198-supplement-3.xlsx-1-Unnamed_5
Genes (36): NOTCH1, UVRAG, TYRO3, WAPL, NECTIN1, HLA-B, PTPRF, N4BP2, ANKRD12, WAC, NPM1, CAB39, PBRM1, ASXL1, PPFIA4, NOTCH4, RUNX1, SMC1A, KMT2C, BAP1, CABLES1, CFP, ATM, NID1, IRAG1, UNK, TIE1, KRAS, ERBB4, ZXDC, BRAF, SERPING1, FOXM1, MESD, PLXNB3, IFT80

Column: NIHMS644198-supplement-3.xlsx-1-Unnamed_6
Genes (20): RAD21, N4BP2, FOXK1, NPC1, NRAS, CEMIP, CABLES1, ASXL2, LRIG1, BRPF1, PTPRM, SHPRH, NOTCH2, CCAR1, JAG1, SEMA6A, CBFB, CASP8, SMC3, CR1

Column: NIHMS644198-supplement-3.xlsx-1-Unnamed_7
Genes (17): OSBPL5, CCDC88A, NRAS, STAG2, PROSER1, KLF5, FOXK2, CACHD1, STAG1, PLXNA2, PIK3CA, ATM, OSMR, ITGAM, CDKN2A, SORBS1, DCLRE1A

Column: NIHMS644198-supplement-3.xlsx-1-Unnamed_8
Genes (15): KDM1B, KDM6A, PIK3CA, FBXW7, PLCE1, CDKN2A, TRIP12, CARNS1, BAP1, USP9X, ITGAX, UBAP2L, CCND1, LFNG, STAG2

Column: NIHMS644198-supplement-3.xlsx-1-Unnamed_9
Genes (9): BRAF, RASGRF2, HRAS, WAPL, CDKN2A, CIITA, CCND1, LPP, VSIG4

Column: NIHMS644198-supplement-3.xlsx-1-Unnamed_10
Genes (8): CDKN2A, RASGRP2, CNTRL, CHD8, MAML1, KMT2C, KIT, BRCA1

Column: NIHMS644198-supplement-3.xlsx-1-Unnamed_11
Genes (7): CUL7, CCND1, RGL1, MMS22L, CSF2RA, CDKN2AIP, KRAS

Column: NIHMS644198-supplement-3.xlsx-1-Unnamed_12
Genes (7): CELSR3, VARS2, CUL9, MAP2K4, CDKN1B, NOTCH1, PBRM1

Column: NIHMS644198-supplement-3.xlsx-1-Unnamed_13
Genes (7): MAP3K1, PTEN, CHD8, NOTCH3, DAB2IP, DDX5, CHD4

Column: NIHMS644198-supplement-3.xlsx-1-Unnamed_14
Genes (7): ERCC6, EPPK1, SHPRH, CTCF, MAP4K3, DDX5, RUNX1

Column: NIHMS644198-supplement-3.xlsx-1-Unnamed_15
Genes (6): FBXO11, CUL9, EXO1, NF1, SMARCA4, EGFR

Column: NIHMS644198-supplement-3.xlsx-1-Unnamed_16
Genes (6): ERBB2, FAN1, EPHA3, FBXO42, SMARCB1, NOTCH1

Column: NIHMS644198-supplement-3.xlsx-1-Unnamed_17
Genes (6): FANCD2, NOTCH2, HECW2, ERBIN, STK11, GNL3L

Column: NIHMS644198-supplement-3.xlsx-1-Unnamed_18
Genes (5): HECW2, NPM1, GIGYF2, IFT140, IKBKB

Column: NIHMS644198-supplement-3.xlsx-1-Unnamed_19
Genes (5): ING1, IFI16, PIK3CA, IWS1, HRAS

Column: NIHMS644198-supplement-3.xlsx-1-Unnamed_20
Genes (5): KRAS, KAT6A, IWS1, MAP2K4, PIK3R1

Column: NIHMS644198-supplement-3.xlsx-1-Unnamed_21
Genes (5): KRAS, MAGI2, PTEN, MAP2K4, MAP3K1

Column: NIHMS644198-supplement-3.xlsx-1-Unnamed_22
Genes (5): MAP3K4, MAST3, MAP3K1, RASA1, MAGI3

Column: NIHMS644198-supplement-3.xlsx-1-Unnamed_23
Genes (5): KMT2E, TRIP12, MTOR, MDM4, MDC1

Column: NIHMS644198-supplement-3.xlsx-6-Caption_Genes_enrichments_mutations_and_significant_clusters_of_mutations_in_the_protein_sequence_NMC_or_structure_iPAC_for_the_condensin_complex
Genes (6): SMC2, NCAPD3, NCAPG2, NCAPD2, SMC4, NCAPH2

Column: NIHMS644198-supplement-3.xlsx-12-Caption_Genes_enrichments_mutations_and_significant_clusters_of_mutations_in_the_protein_sequence_NMC_or_structure_iPAC_for_the_SWI_SNF_complex
Genes (7): ARID1A, PBRM1, SMARCB1, ADNP, ARID2, ARID1B, SMARCA4

Column: NIHMS644198-supplement-3.xlsx-13-Caption_Genes_enrichments_mutations_and_significant_clusters_of_mutations_in_the_protein_sequence_NMC_or_structure_iPAC_for_the_BAP1_complex
Genes (7): FOXK2, ASXL1, ASXL2, FOXK1, ANKRD17, KDM1B, BAP1

Column: NIHMS644198-supplement-3.xlsx-23-Read_counts_of_validated_mutations_green_rows_for_RNA-Seq_yellow_for_WGS_and_orange_for_both_with_missing_data_indicated_by_-1
Genes (74): SMG5, FOXK1, TRIP12, DLL1, IWS1, BOC, LPP, ZNF668, RASGRP2, AMOTL1, SMG7, DTX4, STK11IP, PROSER1, ASXL2, HECW2, MMS22L, WAC, TEP1, KMT2E, SMC4, BRPF1, NOTCH4, PLEKHA8, KLF5, NCAPG2, ANKRD17, STRADA, DCLRE1C, RGL1, THAP12, PLCE1, STAG1, MAGI2, SMG1, JAG1, SCAPER, NCAPD3, ZFP91, SMC2, IFT140, OSMR, CD1D, LRIG1, SWAP70, HLA-B, ADNP, ELF4, P4HTM, KDM1B, CHD6, ANKRD12, AGBL2, NCAPD2, SPTBN2, NCAPH2, CACHD1, PRDM2, FOXM1, MAST3, ARHGAP4, VARS2, CUL9, SNRK, EIF2AK1, WAPL, UACA, LFNG, CDON, N4BP2, ZNF227, CELSR3, PDS5B, SHPRH

Column: NIHMS644198-supplement-3.xlsx-27-Caption_The_coverage_in_SNVs_of_genes_in_the_HotNet2_consensus_output_in_this_study_compared_with_the_Pan-Cancer_dataset_used_by_the_Ciriello_study
Genes (130): CDKN2AIP, TTLL5, ARHGAP4, DTX4, CCNE1, NOTCH1, UACA, SCAPER, ZFP91, BRPF1, NRAS, CD1D, RUNX1, JAG1, CHD6, ARID1A, CHD8, LFNG, P4HTM, HECW2, ELF4, N4BP2, CDON, EPHA3, TRIP12, MMS22L, RGL1, STAG1, AMOTL1, HLA-B, ANKRD12, STRADA, ARID2, NOTCH4, SHPRH, ELF3, PDS5A, BOC, NFE2L2, PBRM1, KMT2C, THAP12, SPTBN2, MAGI2, EIF2AK1, ADNP, PTEN, PDS5B, IWS1, PLCE1, KRAS, CARNS1, ERBB4, AREG, FOXM1, RAD21, LRIG1, SMARCB1, RASGRP2, BAP1, PLEKHA8, SETD2, WAC, NPM1, TP53, ARID1B, MYD88, RASGRF2, CELSR3, SMG7, HLA-A, FOXK1, IFT140, SMG1, KDM1B, FOXK2, CCND1, DCLRE1C, PROSER1, SMC1A, PIK3CA, ANKRD17, CACHD1, MAST3, CUL9, BRAF, B2M, NCAPD3, PTMA, NCAPD2, KLF5, SIRAL1, CDKN2A, WAPL, KEAP1, MAML1, ZNF668, ZMIZ1, LPP, ERBB2, FBXW7, DLL1, KDM6A, NCAPH2, STAG2, KMT2E, E2F3, SMC4, TEP1, SMC3, AGBL2, PRDM2, OSMR, CARF, MDM4, RFLNA, STK11IP, SMG5, ASXL1, SNRK, SWAP70, VARS2, NCAPG2, NOTCH3, EGFR, SPOP, ASXL2, CBFB, SMARCA4, ZNF227

Column: nihms644198.nxml--GENE
Caption: cancer, while others are in biological processes that suggest these genes warrant further study. **Table 1**  A subset of candidate cancer genes identified by HotNet2, but not by single-gene tests of significance (non-italicized genes are listed as a cancer driver by Oncodrive or GISTIC). For each gene, the number of samples with at least one SNV/CNA in the gene and the cancers enriched for mutations (P < 0.05, corrected) are listed. More information on these genes – as well as other candidate driver genes – is in Supplementary Table 20ADNPASXL2CCDC88ACHD8CUL9ELF3EPHA3FOXK2IWS1JAG1KDM1BKLF5MLL5NCAPH2NOTCH3RNF20SHPRHSMG1SMG7STAG1WAC
Genes (21): SMG1, IWS1, ELF3, KLF5, CCDC88A, NOTCH3, RNF20, NCAPH2, SMG7, KDM1B, SHPRH, CUL9, ASXL2, KMT2E, CHD8, WAC, FOXK2, ADNP, EPHA3, JAG1, STAG1

Column: NIHMS644198-supplement-2.xlsx-NOTCH-P53-gene1
Caption: of interactions (Online Methods). HotNet2 identified a significant number of subnetworks (P < 0.01, **Supplementary Tables 1–2**)
Genes (61): AGBL2, KMT2E, CDKN2A, CACHD1, CHD8, CDKN2AIP, NOTCH3, BRPF1, MAGI2, CARF, ANKRD12, ZNF668, SPTBN2, ZFP91, SMG7, SNRK, DLL1, LPP, CARNS1, STRADA, PLEKHA8, PRDM2, IFT140, DCLRE1C, NPM1, NOTCH1, TEP1, IWS1, SMG5, TRIP12, ZNF227, UACA, ZMIZ1, LFNG, FBXW7, STK11IP, FOXM1, MAST3, DTX4, AMOTL1, HECW2, MMS22L, SMG1, RFLNA, JAG1, EPHA3, SETD2, NOTCH4, CELSR3, MAML1, SHPRH, KLF5, TTLL5, CCND1, PTEN, SWAP70, CUL9, THAP12, SCAPER, MDM4, CCNE1

Column: NIHMS644198-supplement-2.xlsx-NOTCH-P53-gene2
Caption: of interactions (Online Methods). HotNet2 identified a significant number of subnetworks (P < 0.01, **Supplementary Tables 1–2**)
Genes (61): TEP1, MAML1, IWS1, STRADA, FBXW7, AGBL2, KMT2E, LPP, PRDM2, TP53, STK11IP, CELSR3, MMS22L, DCLRE1C, EPHA3, NPM1, ZFP91, AMOTL1, JAG1, CCNE1, PLEKHA8, CUL9, SWAP70, CHD8, ANKRD12, CDKN2AIP, IFT140, CARF, SPTBN2, KLF5, HECW2, SCAPER, LFNG, MAGI2, TRIP12, SMG1, ZMIZ1, CDKN2A, FOXM1, UACA, SNRK, SHPRH, TTLL5, ZNF668, SETD2, THAP12, ZNF227, NOTCH3, MDM4, CACHD1, SMG7, MAST3, DTX4, PTEN, CCND1, SMG5, CARNS1, BRPF1, DLL1, NOTCH4, NOTCH1

Column: NIHMS644198-supplement-2.xlsx-ERBB-P53-gene1
Caption: of interactions (Online Methods). HotNet2 identified a significant number of subnetworks (P < 0.01, **Supplementary Tables 1–2**)
Genes (51): CDKN2AIP, CARF, AMOTL1, CCND1, CHD8, STK11IP, IFT140, UACA, AREG, EGFR, ERBB2, MAST3, SMG1, THAP12, ZNF668, CACHD1, TTLL5, NPM1, OSMR, ZFP91, PTEN, STRADA, SETD2, HECW2, CELSR3, KMT2E, SPTBN2, LRIG1, CUL9, ERBB4, TEP1, CDKN2A, BRPF1, PLEKHA8, EPHA3, ZNF227, MAGI2, ZMIZ1, SMG7, ELF3, SMG5, SCAPER, SNRK, ANKRD12, PRDM2, CARNS1, TRIP12, AGBL2, IWS1, SWAP70, MDM4

Column: NIHMS644198-supplement-2.xlsx-ERBB-P53-gene2
Caption: of interactions (Online Methods). HotNet2 identified a significant number of subnetworks (P < 0.01, **Supplementary Tables 1–2**)
Genes (51): THAP12, ZFP91, MAST3, CCND1, EGFR, BRPF1, SNRK, CELSR3, SMG7, ZNF227, CACHD1, PRDM2, CARF, IWS1, CHD8, CUL9, SMG5, AMOTL1, AREG, STRADA, SMG1, KMT2E, TTLL5, MDM4, HECW2, PLEKHA8, TP53, LRIG1, NPM1, STK11IP, ERBB2, SPTBN2, IFT140, MAGI2, AGBL2, SWAP70, UACA, SETD2, ELF3, CDKN2A, EPHA3, SCAPER, PTEN, TEP1, OSMR, ERBB4, CDKN2AIP, ANKRD12, ZMIZ1, ZNF668, TRIP12

Column: NIHMS644198-supplement-2.xlsx-ASCOM-PI3K-gene1
Caption: of interactions (Online Methods). HotNet2 identified a significant number of subnetworks (P < 0.01, **Supplementary Tables 1–2**)
Genes (16): NRAS, EIF2AK1, KRAS, E2F3, RASGRP2, KDM6A, VARS2, PLCE1, PROSER1, RASGRF2, BRAF, KMT2C, ARHGAP4, N4BP2, SIRAL1, RGL1

Column: NIHMS644198-supplement-2.xlsx-ASCOM-PI3K-gene2
Caption: of interactions (Online Methods). HotNet2 identified a significant number of subnetworks (P < 0.01, **Supplementary Tables 1–2**)
Genes (16): RASGRF2, E2F3, ARHGAP4, NRAS, PIK3CA, RGL1, VARS2, KMT2C, PLCE1, RASGRP2, KDM6A, N4BP2, PROSER1, EIF2AK1, BRAF, KRAS

Column: NIHMS644198-supplement-2.xlsx-Cohesin-PI3K-gene1
Caption: of interactions (Online Methods). HotNet2 identified a significant number of subnetworks (P < 0.01, **Supplementary Tables 1–2**)
Genes (18): KRAS, PLCE1, RASGRP2, SMC1A, SIRAL1, RGL1, VARS2, NRAS, WAPL, STAG2, EIF2AK1, ARHGAP4, BRAF, PDS5A, RASGRF2, STAG1, PDS5B, RAD21

Column: NIHMS644198-supplement-2.xlsx-Cohesin-PI3K-gene2
Caption: of interactions (Online Methods). HotNet2 identified a significant number of subnetworks (P < 0.01, **Supplementary Tables 1–2**)
Genes (18): KRAS, PDS5B, RASGRF2, PIK3CA, ARHGAP4, SMC1A, RASGRP2, VARS2, PDS5A, NRAS, STAG1, RGL1, STAG2, PLCE1, EIF2AK1, WAPL, BRAF, RAD21

Column: NIHMS644198-supplement-2.xlsx-ASCOM-P53-gene1
Caption: of interactions (Online Methods). HotNet2 identified a significant number of subnetworks (P < 0.01, **Supplementary Tables 1–2**)
Genes (49): THAP12, BRPF1, KDM6A, ZFP91, PLEKHA8, AMOTL1, PROSER1, SPTBN2, KMT2C, CHD8, CCND1, CARNS1, PTEN, SNRK, HECW2, PRDM2, MAGI2, AGBL2, ANKRD12, TEP1, SMG1, ZNF668, TTLL5, CELSR3, CDKN2AIP, ZMIZ1, TRIP12, MDM4, STK11IP, IFT140, SCAPER, N4BP2, SWAP70, CACHD1, CDKN2A, SMG7, ZNF227, MAST3, EPHA3, UACA, E2F3, CUL9, STRADA, CARF, SMG5, SETD2, NPM1, KMT2E, IWS1

Column: NIHMS644198-supplement-2.xlsx-ASCOM-P53-gene2
Caption: of interactions (Online Methods). HotNet2 identified a significant number of subnetworks (P < 0.01, **Supplementary Tables 1–2**)
Genes (49): KMT2C, TEP1, N4BP2, SMG5, HECW2, TTLL5, CUL9, TP53, ZMIZ1, AMOTL1, IWS1, PLEKHA8, SMG1, BRPF1, PRDM2, ZFP91, PTEN, PROSER1, ANKRD12, SNRK, ZNF227, SWAP70, CDKN2A, SPTBN2, CARF, E2F3, TRIP12, UACA, CDKN2AIP, CHD8, EPHA3, MDM4, IFT140, THAP12, SETD2, SMG7, MAST3, CELSR3, STRADA, STK11IP, SCAPER, CACHD1, ZNF668, KDM6A, CCND1, KMT2E, NPM1, MAGI2, AGBL2

Column: NIHMS644198-supplement-2.xlsx-ASCOM-Condensin-gene1
Caption: of interactions (Online Methods). HotNet2 identified a significant number of subnetworks (P < 0.01, **Supplementary Tables 1–2**)
Genes (10): SMC3, N4BP2, E2F3, KDM6A, SMC4, NCAPD2, NCAPD3, NCAPH2, NCAPG2, PROSER1

Column: NIHMS644198-supplement-2.xlsx-ASCOM-Condensin-gene2
Caption: of interactions (Online Methods). HotNet2 identified a significant number of subnetworks (P < 0.01, **Supplementary Tables 1–2**)
Genes (10): N4BP2, SMC4, NCAPH2, E2F3, KMT2C, NCAPD3, SMC3, KDM6A, NCAPG2, PROSER1

Column: NIHMS644198-supplement-2.xlsx-ASCOM-KEAP1-gene1
Caption: of interactions (Online Methods). HotNet2 identified a significant number of subnetworks (P < 0.01, **Supplementary Tables 1–2**)
Genes (9): WAC, N4BP2, NFE2L2, CHD6, PROSER1, PTMA, KDM6A, E2F3, KEAP1

Column: NIHMS644198-supplement-2.xlsx-ASCOM-KEAP1-gene2
Caption: of interactions (Online Methods). HotNet2 identified a significant number of subnetworks (P < 0.01, **Supplementary Tables 1–2**)
Genes (9): N4BP2, PROSER1, E2F3, KMT2C, KEAP1, KDM6A, NFE2L2, WAC, CHD6

Column: NIHMS644198-supplement-2.xlsx-BOC-KEAP1-gene1
Caption: of interactions (Online Methods). HotNet2 identified a significant number of subnetworks (P < 0.01, **Supplementary Tables 1–2**)
Genes (6): WAC, PTMA, CHD6, BOC, KEAP1, CDON

Column: NIHMS644198-supplement-2.xlsx-BOC-KEAP1-gene2
Caption: of interactions (Online Methods). HotNet2 identified a significant number of subnetworks (P < 0.01, **Supplementary Tables 1–2**)
Genes (6): CDON, WAC, KEAP1, NFE2L2, BOC, CHD6

Column: NIHMS644198-supplement-2.xlsx-Cohesin-NOTCH-gene1
Caption: of interactions (Online Methods). HotNet2 identified a significant number of subnetworks (P < 0.01, **Supplementary Tables 1–2**)
Genes (23): RFLNA, DCLRE1C, NOTCH4, LPP, FOXM1, KLF5, SHPRH, RAD21, STAG1, STAG2, MAML1, PDS5B, DTX4, WAPL, MMS22L, NOTCH3, LFNG, NOTCH1, PDS5A, JAG1, DLL1, SMC1A, FBXW7

Column: NIHMS644198-supplement-2.xlsx-Cohesin-NOTCH-gene2
Caption: of interactions (Online Methods). HotNet2 identified a significant number of subnetworks (P < 0.01, **Supplementary Tables 1–2**)
Genes (23): DLL1, PDS5B, NOTCH4, STAG1, STAG2, PDS5A, SHPRH, RAD21, NOTCH3, FOXM1, FBXW7, NOTCH1, DCLRE1C, JAG1, SMC1A, WAPL, LPP, MMS22L, KLF5, LFNG, DTX4, MAML1, CCNE1

Column: NIHMS644198-supplement-2.xlsx-Cohesin-SWISNF-gene1
Caption: of interactions (Online Methods). HotNet2 identified a significant number of subnetworks (P < 0.01, **Supplementary Tables 1–2**)
Genes (12): SMC3, PBRM1, ARID1B, SMC4, ADNP, SMARCB1, NCAPD2, NCAPD3, NCAPG2, NCAPH2, SMARCA4, ARID2

Column: NIHMS644198-supplement-2.xlsx-Cohesin-SWISNF-gene2
Caption: of interactions (Online Methods). HotNet2 identified a significant number of subnetworks (P < 0.01, **Supplementary Tables 1–2**)
Genes (12): ARID1A, SMARCA4, ADNP, ARID1B, NCAPH2, NCAPG2, ARID2, PBRM1, SMARCB1, NCAPD3, SMC3, SMC4

Column: NIHMS644198-supplement-2.xlsx-ERBB-KEAP1-gene1
Caption: of interactions (Online Methods). HotNet2 identified a significant number of subnetworks (P < 0.01, **Supplementary Tables 1–2**)
Genes (11): ERBB2, ERBB4, AREG, CHD6, ELF3, WAC, LRIG1, NFE2L2, KEAP1, PTMA, OSMR

Column: NIHMS644198-supplement-2.xlsx-ERBB-KEAP1-gene2
Caption: of interactions (Online Methods). HotNet2 identified a significant number of subnetworks (P < 0.01, **Supplementary Tables 1–2**)
Genes (11): OSMR, KEAP1, AREG, EGFR, NFE2L2, CHD6, WAC, ERBB4, ELF3, ERBB2, LRIG1
